Paper: PMC10873882
Gene lists read by software from the paper's tables and supplementary files (Rummagene). Names were converted to human gene symbols, whatever the organism studied; row order is not kept.

Column: mmc2.xlsx-Appendix3-PANoptosis
Genes (23): ADAR CASP8 RIPK3 TNFAIP3 CASP6 ZBP1 MAP3K7 AIM2 PYCARD GSDMD CASP4 MLKL FADD NFS1 CASP1 RIPK1 RNF31 NLRP3 NLRC4 GSDME PSTPIP2 CASP3 RBCK1

Column: mmc2.xlsx-Appendix11-gene
Genes (926): PRSS33 ARHGAP15 USP2 RAB3C GHR LONRF2 POU2AF1 SEZ6 ASCL2 SCEL ATP1A2 TCEAL2 AOAH SPOCK3 ART4 CRYGD CACNA1B ASPDH UNC80 SLC12A5 SLC35F3 CACNA1H MAPK10 S100A2 CD1D SELP TACR1 CAMK2N2 KCNMB2 ARG2 PCSK2 CFAP70 CLC CAMK2B CCR7 NALF2 LPL KIF5A ELAPOR1 SGSM1 SSTR3 VGF CNR2 IRX2 MAP4K1 ARNT2 GZMM CTNND2 SYT7 JAKMIP2 ABTB3 S100B DUSP15 CR2 CORO2B GCH1 CD96 PPP4R4 GPRIN3 BHLHE22 CD3D SLAMF1 PLD4 ZAP70 HAP1 SERPINF2 ARHGEF26 CYP2C8 PNMA3 TNS4 SERPINA10 FCRL1 PTX3 TCEAL6 DYNC1I1 ERO1B CEP126 SYT4 DSCAML1 CETP SIM1 DPY19L2 SVOP ITGAL FXYD2 CSRNP3 RADIL SLC22A17 PARP15 GPM6A GALNT16 SLC25A27 SEZ6L IL1R2 PCDHB5 DSG3 RASGRF1 SAXO2 ZNF667 SCN2B TBX1 SERPINB3 GPR174 ASTN2 MPPED1 CTXND1 TSPAN33 HLA-DOB SCG3 CR1 ITK FAM222A CXCL12 KCNH6 DOCK10 LY6G6C CCL2 CHRNB2 NIM1K VAT1L FCMR S100A12 SDK1 FOSB ACTL6B CFAP90 FCRL5 BSN AP3B2 P2RY10 TRARG1 CALHM3 APLP1 PRSS57 SLC7A2 LRRC37A3 DRC1 SYT5 GDAP1L1 SELE TNXB ATP8A1 CLEC17A CD79B SH3GL2 NECAB2 PCSK1 ZNF483 IL6 RTN4RL1 CLEC10A COX6B2 HDC FMN2 TLL1 REEP2 GRIK5 CPLX1 CBLN1 ASB2 ADA2 MTUS2 ABCA8 RAPGEF4 CYP11A1 PLCXD3 SBK2 DOCK3 SMOC1 CYP21A2 LAX1 GNG2 IGF1 RSPH9 TMEM236 MCOLN3 NR4A3 P2RY12 TMEM156 GLYATL2 NEFM SV2B NKX2-2 TCL1A ENHO CHGA ASGR2 CACNA2D3 INA TMEM132E KCNJ3 RIIAD1 FXYD6 CACNA2D2 GPRASP1 TDRD9 PRKCB HMGCLL1 CTSV TTR MROH6 GPAM SLA2 CIDEA RIPOR2 ODAD3 NAP1L2 PAK3 TUNAR TMCC2 CERS1 FCRL2 MPP2 ATP2A3 ADAMDEC1 ADH1B MAMLD1 ABCA9 HMGA2 PCK1 MORN5 PSCA BRINP1 FDCSP CRMP1 GPR142 IQCN PRPH SALL2 FGF14 CIROZ KCNH2 STAP1 NEB PNOC SLC30A8 ACAP1 CARMIL2 SLCO4C1 AVPR1B PTGDR2 UCHL1 OGDHL SCGB2A1 ATP6V1G2 GPR162 MTMR7 PDCD1 SORCS1 CFD AFF3 SYT1 THRSP COL14A1 ANXA8L1 XCR1 NANOS1 C11orf21 PNMA8A CD8A PDZK1 SLC25A34 SCAMP5 C22orf42 IGFBPL1 UNC79 MADCAM1 DISP3 SERPINA6 NGFR ENAM MAGEE1 TRIM9 TNNT3 CD27 PRIMA1 GRIA3 PAH FAM184A VPREB3 SEPTIN1 PENK FAM167A TSPYL2 EPB41L3 SLC16A12 FEV PLPPR1 KLRB1 MARK1 MEDAG ATCAY GAPT ADH6 PPP1R16B F10 ZDHHC11B PLAAT1 DLGAP3 PEG3 CALCA CXCL13 CCR5 MAPT KLKB1 NTRK1 SAMD11 CASP14 OSR1 STUM PRR33 SRPX GALNT13 CD38 NCAM1 DUSP26 GPD1 TAGLN3 TRAT1 CDH10 CCKBR KCNK16 LINGO3 CHST9 FCER2 IGL NLRC3 SLC6A16 CRYBA2 SNAP91 REM2 ALPP HPCA CXCR4 RGS11 GJD2 SCG5 MS4A7 PLAAT2 ARC NBEA NEUROD1 LTA TENT5C ICAM3 CCDC188 TRAF3IP3 KCNJ5 RAB3A PEMT EFR3B RGS4 FRRS1L B3GALT2 CACNA1A COL17A1 TMEM63C IL18RAP SPINK2 ABCB1 SNX22 ATP8A2 PCLO FAM78A C19orf81 CD200 CNIH2 SLC18A2 SCRG1 CLGN INSM1 LIMD2 PLIN4 KNDC1 POU2F3 TMEM86B CHI3L2 RAB39B HCN2 SCGN GCGR HSPB6 CD7 LHFPL4 KCNN3 DRD2 KLHL41 ADGRG2 NSG2 TSPOAP1 RTL5 TPBGL CDK5R2 SMOC2 MBOAT4 ENPP2 ELMO1 NAP1L5 CD200R1 ASB9 RPS6KA6 RBM11 ADCYAP1R1 UGT2B17 IL33 CD3G BTK NFATC1 HAS1 FBLL1 DIRAS2 KCNK17 LY6D AGTR1 SCML4 CHST8 SLC7A14 NUDT10 IL7R PHYHIPL SOWAHA IKZF3 BCAM MMRN1 PACRG MRLN MAPK4 WDR17 LGALS12 SLURP1 RTN1 DNAI1 TMPRSS6 STAR FAM163A PTPRR NKX6-3 ACVR1C ADCYAP1 TEKT2 CGB5 GPX3 IQSEC3 C16orf89 CADM3 WNT10B SMIM32 GP1BA GRAP2 TESPA1 TBX21 TXK CD3E EDN3 CHD5 PIPOX MPZ ELANE NPSR1 GC PCP4 MPEG1 APBB1 SLC25A53 BEX4 ST8SIA3 ZCCHC18 KIF1A RASAL3 CELF2 SAA1 IRX1 FNDC5 SLC10A6 CALHM6 GPR119 LY6H CTSG SERPIND1 GBA3 CD1B RALYL SLC38A4 FFAR2 RELN LY9 PDK4 NR0B1 BEX2 ANGPTL1 ALPG CHRDL1 FTCD ASPNAT DMBX1 CXCR6 SIRPG CPLX2 ST18 DKK1 PTPRN LYPD2 ARHGEF39 CHRM4 LTB XKR7 RNF182 MAP7D2 LMO1 TMOD1 ADCY2 MARCHF4 CCL21 GPR171 KLHL6 IRF4 SLC6A4 CFC1 TMEM178B ST6GALNAC5 ECRG4 ISL1 LEP SACK1A MAPK8IP2 SRSF12 KCNIP1 TSPAN7 SLC29A4 PRRT3 PAX6 AMER3 MS4A1 MYEF2 UNC13A ARHGAP9 LRRC2 MYEOV MAFB IKZF1 CNR1 SCARA5 CSF3 SLC6A19 WNT4 RASGRP2 H3C10 SNAP25 NLGN4X CALY GNB3 VWA5B2 G6PC2 CCR4 FREM1 FABP4 NMU RASD1 TUB FCRL3 QPCT TENM2 VWDE CXXC4 JPH4 GHRL MUC21 DIPK1B RXRG KIF5C CD8B SOCS2 TMEM132D SLC38A11 MYT1 LRRC10B KCNK3 PTPRT ASCL1 MZB1 BEX5 GCK BRSK1 PEG10 ZC3H12D SERTM1 AQP7 MAST1 EDARADD MAP3K15 ANGPTL4 PSD ADGRG5 PLIN1 SNPH CD5 SCN7A TMEM130 CNTFR ZNF831 ADH1A BEX1 SPMIP6 FCRL6 CTLA4 WT1 CDO1 PTPRN2 CHGB PCSK1N TAGAP PACSIN1 TNFSF8 SPAG6 UGT2B15 APOH KCNA6 ZNF540 NEURL1 OLFM1 FAM107A NEFL ICOS ANXA10 ADAM33 ATOH8 CRABP2 NUGGC MAPK8IP1 NFATC2 GABRB3 SPRR1B PPP1R1A ATP1B2 DIRAS1 SELL CLIC3 RADX CA9 GAD2 FYB2 FBXL16 RIMS2 IL16 KCNH3 SLC7A8 DIRAS3 CMA1 KIF12 TMC8 CD36 POMC RGS7 CELF3 ZBTB32 TMEM179 PAX5 ASTN1 SLAMF6 ANK2 DPP6 KRT16 C7 CELF4 CD52 KIAA0319 BLK KCNF1 SLC4A8 PYHIN1 TBC1D10C SLC8A2 ADGRB3 TNNT1 GIMAP7 MLXIPL TMEM145 SASH3 BMP5 SPTB RSPO1 GZMK TMEM74B C1QL1 TTLL7 ACKR1 CAPSL C6 KCNA3 MCOLN2 ATRNL1 RIMBP2 PLA2G2D GNAO1 HS6ST3 NELL2 CLSTN2 RAB37 NYAP1 SP140 CABP7 SH2D1A CSF2RB SLC26A11 TMEM132C BTBD17 ELAVL4 VSIG1 LRRN3 GNG7 FFAR1 TMEM255A CGB8 ARMC12 SCG2 MYO3A CD69 FLT3 SIT1 CYFIP2 B3GAT1 LYVE1 LBP GNAZ TREML1 CACNB2 MS4A4E RIC3 CD1E CD28 CCNA1 MAP2 TTLL6 LILRA4 CFAP144 RUNDC3B DBH GNG4 CD19 TDRP DNAJC6 TCEAL5 SHISAL2A C6orf58 DTNA ELFN1 CLEC4F C21orf58 CFAP276 STAT4 KCNA5 UBE2QL1 PRLR THEMIS CD48 TIGIT CAND2 NKX6-1 ICA1L INSYN1 CHRDL2 CHRNA3 FCRLA CD2 CDH4 RCSD1 CD79A SSTR2 FSTL4 SLC8A1 CD22 RHOH ITM2A PLA2G2A KCNJ11 MUC16 WNK4 B3GNT6 ACMSD RUBCNL CD247 SLC16A11 ADH4 A1CF OGN PDZD4 CLDN18 H2BC7 JPH3 SPTBN4 SCN3B SV2A WSCD1 CCR2 VTN IGSF1 CHL1 UGT2B11 NOL4 LRRC4 CD37 DNASE1L3 CRISP2 P2RY13 VEGFD SLC6A17 FCER1A ELOVL4 SFTA2 PAPPA2 SYP CRIP3 TPPP TNFRSF17 VSTM2A TDRD10 RAB9B CRCT1 PRSS3 KRT6A ALPL PTPRC SLIT1 CD6 CORO1A LILRB5 SLIT3 MS4A8 TNFRSF13C AMPH NRCAM ADIPOQ GRIA2 POU2F2 NDRG4 CASTOR2 KLRG1 BTLA IL33R E2F7 ALDH1A2 TBX15 ASPA POPDC3 AGT PRRT1B RND2 SLC4A10 PPP2R2B CRTAM NOVA1 RFX6 TNFRSF13B MSI1 NCR3 TMEM196 TMEM59L TLR10 RGS9 DNER TPH1 TSPAN11 PI16 SST RET NAT16 UBASH3A RAB26 WNT7A CST7 FAM169A ARX IL20RB WDFY4 MAP6 LRRC4B MDH1B PDE3B EBI3 COL26A1 NIBAN3 KBTBD8 PRODH2 DAPL1 NCOR2 ADCY1 ANKRD44 HLF CD1C CPE CADPS CD40LG ZMAT1 CBLN4 PGM5 LGI3 ABCC8 KL NUPR2 MAL CES1 NFASC JCHAIN PADI1 SNCB EFNB3 GPR18 KIF19 HS3ST2 SFRP1 EOMES SLCO5A1 POU6F2 CLU ZNF385D USP27X DPT CARTPT SHISAL2B CCL19 UCN3 CCL24 KCNB2 RUNDC3A P2RX5 SLC2A2

Column: mmc2.xlsx-Appendix16-ID; mmc3.docx-0-Genes
Genes (24): RBCK1 RIPK1 ADAR TNFAIP3 CASP3 NLRP3 RNF31 FADD CASP4 PYCARD CASP8 CASP1 ZBP1 NFS1 IRF1 AIM2 GSDME PSTPIP2 RIPK3 MLKL GSDMD NLRC4 CASP6 MAP3K7
